Paper: PMC9367597
Source: Rummagene, which extracts columns of genes from supplementary tables. Genes are given as human symbols even where the study used another organism, and not in the table's order.

Column: cancers-14-03772.nxml--Gene
Caption: in earlier publications, inactivating mutations in up to 60% of RB1 gene were reported (**Table 1**)  Frequently altered genes in SCLC. Data from large scale sequencing studies representing frequently altered genetic alterations in SCLC [13,25]. Data adapted from MSK-IMPACT targeted next-generation sequencing [25], MSK-MET study [26], George et al., Comprehensive genomic profiles of small cell lung cancer [13]. * RB1 mutations are likely to be underrepresented, as it is often inactivated by complex genomic events which are not traceable with sequencing techniques [13]. ** MYC family genes (MYCL1, MYCN, MYC) SCLC, Small-cell lung cancer; LOF, loss of function; GOF, gain of function; TSG, tumor suppressor geneTP53RB1KMT2DMYC family **COL22A1KIAA1211NOTCH1CREBBPATRXFAT1PIK3CAPTENNOTCH3APCAIRD1APTPRDEP300NF1TSC2EGFRKRAS
Genes (19): COL22A1 RB1 CRACD PIK3CA ATRX APC PTEN FAT1 EGFR KRAS CREBBP KMT2D NOTCH1 TSC2 TP53 EP300 NF1 NOTCH3 PTPRD
